Paper: PMC8526747
Source: Rummagene, which extracts columns of genes from supplementary tables. Genes are given as human symbols even where the study used another organism, and not in the table's order.

Column: 41598_2021_Article_98253.nxml--Genes
Caption: To identify serological biomarkers that predict a favorable or adverse prognosis in severe COVID-**1**  Proteins differentially expressed in severe COVID-19 patients with adverse prognosis, compared to favorable prognosisMBCHI3L1MPOVSIG4VWFSECTM1GIPC2LCN2CST3CD93SPP1GRNCTSBATP6AP1IGFBP6VIMIGFALSIGFBP3TTRAPOC1APOC2APOC3PRG4SAA4ARFIP1APOC4APOM
Genes (27): IGFBP3, LCN2, ATP6AP1, IGFBP6, VSIG4, APOC2, CD93, SECTM1, GRN, ARFIP1, SAA4, IGFALS, MPO, CST3, APOC3, CTSB, PRG4, APOM, VIM, VWF, MB, APOC4, APOC1, GIPC2, SPP1, TTR, CHI3L1

Column: 41598_2021_98253_MOESM2_ESM.xlsx-Table_S1-Unnamed_2
Caption: Supplementary Table 1
Genes (480): LYVE1, PSMB4, S100A12, SERPINA4, MMP9, LRP1, GNPTG, SELENBP1, AHSG, CCDC126, APOB, CD58, COL18A1, LBP, PSAP, ICAM1, GSR, HBD, CD59, PEPD, COLEC10, ANGPTL3, CST3, MAN2A1, CTSD, SBSN, MINPP1, VTN, FGG, PRAP1, ODAD1, OLFM1, EFEMP1, HSPA8, CFHR4, VCAM1, LUM, PKM, OIT3, FCGBP, RETN, CTSS, TF, SOD3, CD248, FAM20C, FUCA2, CD93, FOLR2, AMY2A, CFB, F8, ECM1, DSG2, RNASE4, GP1BA, OSCAR, HABP2, POSTN, CYCS, PROS1, LMAN2, ITGB1, FBLN1, ITIH3, IGF1R, CHL1, CA1, PTK7, KRT6B, PLCE1, LRG1, CTSZ, FCGR3B, F7, MPO, HERC2, APOM, CRHBP, TALDO1, SSC5D, SERPINA11, LAMB1, CA2, NRP1, APOD, ACE, F13B, BST1, MBL2, CACNA2D1, PRG2, LAMP1, YWHAE, C8G, PDLIM1, SERPINA5, HBA1, LCP1, NID1, NUCB1, CPN2, PON1, HPR, HPSE, ADAMTS13, PDIA4, ISLR, ERP44, WDR1, APOA5, VSIG4, INHBE, THBS4, A2M, F11, ABI3BP, S100A9, PROC, ADGRF5, MMRN1, SIRPB1, CNDP1, APCS, FLNA, MYL6, MMRN2, ADGRG6, CRTAC1, ADAMDEC1, PTPRJ, TPI1, IGFBP1, CD109, DBH, CNTN3, ITIH2, HSP90B1, SHBG, H6PD, SERPINF1, PLTP, FLT4, APOE, PF4, SFTPB, C8A, PNP, F13A1, TNC, SLC44A1, APOA4, MYH9, PRKCE, APOH, ERAP2, MCAM, CCDC85A, FGL1, ADAMTSL4, KLKB1, C4B, HSPA5, ERAP1, ORM2, COMP, FSTL1, GABRG1, HPD, CFH, FETUB, CTBS, DSC1, SERPINC1, LCN2, TGFBI, C1QB, RARRES2, ITIH1, PLG, HBB, B4GALT1, CALR, LPA, VWF, TLN1, GPNMB, PCSK9, IL1R2, SPARC, ALB, SERPINA6, IGFBP4, PRG4, LEAP2, AZGP1, CD46, PAM, CAMP, FGA, PCYOX1, CPB2, CTSC, IGFALS, MARCO, CLEC11A, F12, PTPRF, FN1, CFL1, HSP90AB1, RNH1, F10, C4A, GIPC2, A1BG, VCAN, CFHR3, OAF, CETP, IGF2R, CDH2, GSTO1, IGFBP2, IGF2, MET, APOA1, ITM2B, PON3, SRGN, MST1, IGFBP7, VAT1, HTRA1, ATRN, SPP2, UMOD, C4BPA, PLEK, CPN1, PPBP, PGLYRP1, ATP6AP1, C1R, LGALS3BP, GPLD1, HYOU1, HPX, IGFBP3, FBN1, INHBC, LILRB5, SELL, ANKMY2, PROZ, ADAMTSL2, C4BPB, VASP, AOC3, FBLN2, LDHA, CHI3L1, FGB, SVEP1, VASN, PSMA6, CFI, ATF6, VNN1, HRG, COLEC11, TGFB1, CRELD1, RBP4, C1S, IL6ST, F9, TXN, FCN3, C1RL, MSN, GAPDH, GC, PZP, EGFR, RNASE2, SPINK5, SAA2, C5, MGAT2, DPEP2, ADA2, GGH, LRRC8E, CNTN1, MIF, SECTM1, MB, GOLM1, REG1A, ALPL, AFM, PTGDS, SERPING1, CDH5, ADIPOQ, SERPINA7, FCN1, ENPP2, ENPEP, GRN, TKT, TMSB4X, HSPG2, CP, C6, PDIA3, CD44, AGT, APOL1, ROBO4, CKM, HEG1, CD14, WARS1, APOC3, THBS1, CTSB, MASP2, HGFAC, ICOSLG, QSOX1, CFHR5, APOC4, CLEC3B, C7, TAGLN2, COL6A1, NCAM1, FGL2, ICAM2, SPARCL1, ADGRL4, CSF1R, TFRC, PPIB, PTPRG, LDLR, ANPEP, PSMB6, PDGFRB, BLMH, ALDOA, ITIH4, S100A8, MEGF9, PVR, ALCAM, AMBP, CD163, GP5, GSS, EFNA1, FAH, MCM5, LGALS1, LAMP2, NAGLU, ENG, CDH1, TCN2, SEMA4B, IL1RAP, MAN1A1, COL1A1, SAA1, PLXDC2, BTD, F2, SERPINA10, FUCA1, P4HB, NRCAM, C2, IGFBP6, MMP2, MRC1, APOF, TYMP, KLRD1, HP, LCAT, GPX3, PI16, IGF1, CBLN4, LDHB, MASP1, GANAB, HSP90AA1, LTA4H, KIT, KRT2, GOT1, C1QA, ARFIP1, KNG1, SPO11, TPM4, CFD, ICAM3, CORO1A, MERTK, PFN1, APP, FCN2, LYZ, PCOLCE, TIMP2, CAT, SERPIND1, ANG, PRDX2, SNED1, CAPNS1, KRT10, H4C1, C9, C8B, ORM1, MGAT1, TNXB, CFHR2, APOC2, SERPINA1, DKK3, IGFBP5, SAA4, SERPINE1, CD5L, ACTN1, SERPINF2, GLIPR2, COL6A3, SLC3A2, CLU, PPIA, PLXNB1, MEGF8, GSN, GPI, CRP, SPP1, TUBA1B, APMAP, PGLYRP2, SELENOP, ALDOB, PSMA3, CDH6, NEO1, APOA2, CFP, LTBP1, APOC1, TIMP1, VCL, SERPINA3, C1QC, PROCR, TTR, PLXNB2, TFPI, TBCA, VIM, C3, CFHR1, BCHE, F5, ENO1

Column: 41598_2021_98253_MOESM2_ESM.xlsx-Table_S2-Unnamed_0
Caption: Supplementary Table 1
Genes (9): CEBPA, IL1B, RXRA, NR1H4, TNF, CHUK, GH1, PRL, IL6
